Gene lists read by software from the paper's tables and supplementary files (Rummagene). Names were converted to human gene symbols, whatever the organism studied; row order is not kept.

Genes (6): SOD2, SOD1, ACKR3, EDNRA, KITLG, CXCR4
Column: jcdd-12-00316.nxml-Table_2-Mechanism

Paper: PMC12386579
